Gene lists read by software from the paper's tables and supplementary files (Rummagene). Names were converted to human gene symbols, whatever the organism studied; row order is not kept.

Genes (118): AHNAK ALDOA ANXA2 ANXA5 ANXA6 ARF4 AZGP1 BAG2 BASP1 CCNA2 CCNB1 CCND1 CDK1 CDK2 CDK4 CDK6 CKMT1A CKMT1B COL14A1 COL6A1 COL6A2 COL6A3 CYB5R1 CYP11A1 CYP19A1 DCN DDOST DDX3X DES DHX9 DSG2 EEF1G ENO1 EPRS1 ERLIN2 FCGR1A FLNA H1-3 H3-3A H3-3B HBA1 HBA2 HBE1 HBG1 HNRNPA3 HP HPR HSD11B2 HSD3B1 HSP90AA1 HSPA2 HSPA5 HSPA8 HSPB1 HSPG2 IDH1 IGF2BP3 LGALS1 LRRC59 LUM MYL9 MYO1C NID2 PCBP1 PDIA5 PDIA6 PDXDC1 PIGR PIP PRDX6 PRKDC PSG3 RAB11A RAB14 RAB1A RAB2A RAB5B RACK1 RAP1B RPL10A RPL12 RPL14 RPL23 RPL3 RPL34 RPL35 RPL37A RPL6 RPL7A RPLP0 RPN2 RPS10 RPS12 RPS13 RPS18 RPS19 RPS23 RPS28 RPS3 RPS9 RPSA RRBP1 S100A7 S100A9 S100P SERPINB12 SLC25A6 SSR4 STK40 STT3A TGM2 TINAGL1 TMED10 TRIM21 TUFM VDAC1 XRCC5 YWHAZ
Column: 12967_2024_5360_MOESM1_ESM.xlsx-Supplementary_Table_1-Supplementary_Table_1_P57_potential_interacting_proteins_in_placenta_villi

Genes (295): ACOT11 ACOX3 ADAMTS17 ADCY7 ADGRG3 AKR1B10 AKR1B15 AKR1E2 ALKBH6 ALPK2 ALPL APLP1 APOC1 APOD AQP3 ARHGEF39 ARSL ART5 ATG16L2 ATIC ATP5MC1 ATP5MF ATP9A AURKA AURKB B4GALNT3 BARX2 BCAS4 BEST4 BIN1 BOLA2-SMG1P6 C16orf54 C17orf113 C17orf58 C1RL C2CD4C CA14 CACNA1S CAMK1D CAPN9 CCDC136 CCDC33 CCNF CCR7 CD320 CD74 CD82 CDC25C CDCA3 CDH23 CDH24 CDKN2A CDKN2C CEACAM19 CELA1 CELF5 CELSR1 CENPM CGREF1 CHST2 CKB CMTM7 COCH COL18A1 COMMD4 CPXM1 CRABP2 CREB3L3 CRLF1 CRYBA1 CRYBA4 CSPG4 CST6 CTSH CTSV DBI DCAKD DCTPP1 DHFR DMC1 DNM3 DNMT3L DOK7 DPPA4 DPYSL5 DYNC2I2 EDA EEFSEC EFR3B EHBP1L1 EIF3CL EIF4A1 ELOVL3 EMX1 ENO3 ENTPD2 EPHX2 ERFE EXOC3L1 F2R FAH FDXR FGFR4 FLII FNBP4 FOXO4 FST FXYD4 GALNT11 GAREM2 GATD3 GFAP GFPT2 GINS2 GIP GLP2R GMIP GNB3 GPLD1 GPR45 GPRIN1 GPS2 GPX3 GRHL3 GSTO2 GTF2H2C GUCA2A H2AJ H2BC13 H3C7 HCLS1 HCN2 HES6 HHAT HMGCS2 HOXB9 HPDL HSD17B6 ID1 ID2 IGFBP4 IKBKG ILDR2 IQGAP3 JPT1 KALRN KATNAL2 KCNA7 KCNJ4 KIF20A KIFC3 KRT14 KRT9 LAMTOR2 LARGE2 LDB3 LHX5 LPAR3 LRFN1 LRP8 LRRC75A LRRC8A LSM2 LTBP2 MAGEA8 MAMSTR MAN1C1 MCM2 MDK MEIOSIN MFAP2 MGST2 MROH5 MSLN MT2A MYL11 MYLK3 MYOZ1 NEURL1B NEURL4 NHERF1 NID1 NKD1 NLRP6 NOTUM NPIPB15 NPIPB8 NRARP NTNG2 NTSR1 NXPH3 OCIAD2 PAQR4 PCDHA3 PCDHB13 PCDHB16 PCDHB6 PCYOX1L PDE2A PIMREG PLAC1 PLCXD1 PLEK2 PLIN2 PLK1 PLXNB3 POLR2L PREX1 PSAPL1 PSMG3 PTTG1 PWP2 QTGAL RASD2 RASGRP2 RASL10B REEP6 REG4 RELT RFC2 RGS11 RHBDL1 RHCE ROBO3 RRM2 RYR1 S100A14 SACK1F SACK1H SARDH SEC14L6 SEMA4A SEMA6B SERHL2 SERPINE2 SERPINF1 SFN SFTPD SH2D5 SHPK SIRAL2 SLC11A1 SLC12A3 SLC25A35 SLC38A5 SLC39A1 SLC43A1 SLC4A11 SLC4A8 SLC7A10 SLC7A3 SLC9A3 SMIM9 SNRPG SNX32 SORD SPIN4 SPON2 SPSB1 SRD5A3 SRSF2 ST3GAL5 STAB2 STK40 STMN3 SULT2A1 SYT12 TAFA3 TAMALIN TEAD4 TEKT5 TERT TFPT TLE3 TMCO6 TMEM178B TMEM238 TPBG TRIM46 TRIML1 TRPV4 TSEN34 TSKS TSPAN4 TUB TUBA1A TUBA1B TUBG2 UHRF1 UNC13A UQCC5 USHBP1 XYLT1 ZIC2 ZNF707
Column: 12967_2024_5360_MOESM3_ESM.xlsx-DEGs-Unnamed_1

Genes (673): ACADM ACAP2 ACBD3 ACSL3 ACSL4 ADAM23 ADAMTS1 ADGRL2 AFF3 AGXT AK1 AKAP9 ALKBH8 AMBP ANGPT4 ANKRD44 ANKRD45 ANO1 ANTXR2 ANXA4 APOA1 APOB APPBP2 APPL1 ARB2A ARFGAP3 ARHGAP28 ARHGAP5 ARID5B ARL1 ARL14EP ARL4C ARL5B ARSK ASCC3 ATAD1 ATF5 ATF7IP2 ATG5 ATM ATOSA ATOSB ATP10D ATP2A2 BACH1 BAMBI BCL2 BCL2L15 BCLAF1 BEST1 BGN BORCS7 BRWD1 BTBD7 BTG1 BTN3A1 C18orf54 C19orf18 C1GALT1 C1orf115 C1orf21 C21orf91 C5AR1 CALR CAMSAP2 CANX CAP2 CAPN2 CATSPER1 CAV2 CBY2 CCDC186 CCDC25 CCDC91 CCKBR CCL22 CCNC CD47 CDC42EP3 CDK19 CDR2 CEACAM1 CEP120 CEP164 CEP170 CEP20 CEP70 CFAP44 CFLAR CGA CHD9 CIRSR CISD2 CLCN5 CLDND1 CLEC7A CLK4 COL6A3 COPB1 CPAMD8 CPAP CPD CPEB2 CPEB4 CPPED1 CREBRF CRELD1 CRYBG1 CSF2RB CSH1 CSH2 CWC25 CYB5R4 CYP19A1 DAAM2 DCP1B DCPH1 DDAH1 DDX3Y DDX60 DENND5B DENND6B DERL2 DGKA DIAPH3 DIRAS1 DIRAS3 DIS3 DNAH5 DNAJB11 DNAJB9 DNAJC1 DNAJC10 DNAJC3 DNALI1 DOK2 DPYSL2 DUSP5 DUSP6 DYNLT4 EBI3 EDEM1 EFNB2 EGR1 EGR2 EIF2A EIF2AK2 EIF2AK3 ELOVL7 ENOX2 ENPP5 ENTPD7 ENTREP1 EPSTI1 ERAP1 ERLEC1 ERMARD ERO1B ERP44 ERVFRD-1 ETFBKMT ETV5 EXOSC6 FAM110B FAM111A FAM174B FAM3C FAM50B FAR2 FAXC FBXL4 FBXO30 FBXO32 FBXO43 FBXO48 FBXW11 FEM1A FEM1C FER FERRY3 FGB FGD3 FGD4 FGF1 FICD FKBP14 FN1 FNBP1L FNDC3A FNIP1 FOS FOXC1 FOXE3 FRMD4B FSD1L FYB1 GALNT3 GAREM1 GASK1A GBP3 GFPT1 GH2 GJA5 GKAP1 GLRX GMPPB GOLGA5 GOLPH3L GOLT1B GOPC GORAB GPC3 GPC4 GPR137C GPR143 GPR37 GPRC5A GPRC5C GRAMD1B GREM2 GRPEL2 GSTM3 HACE1 HAPLN3 HCAR2 HCAR3 HCRTR1 HEATR5A HECA HECTD1 HES1 HIPK3 HIPK4 HKDC1 HLTF HOXB13 HSP90B1 HSPA13 HSPB1 HTRA4 HYAL4 HYCC1 IBTK ICA1 IFIT5 IFRD1 IGFBP2 IGIP IGSF8 IKBIP IL1R1 IL20RB IL6 INO80D INTS13 INTS3 IPMK IRF2BP2 ITGA1 ITGA6 ITGA9 ITIH5 JMY KBTBD3 KBTBD8 KCNK12 KCNK6 KIF3A KLF2 KLF4 KLF6 KLHDC7B KLHL2 KLHL24 KLHL28 KLHL31 KRR1 KRT17 KRT80 KRTAP4-1 L1CAM LACC1 LAMP3 LATS1 LCN12 LCN9 LCOR LDHC LIFR LIN28B LIPA LIPG LMAN1 LMBRD1 LMCD1 LNPEP LRIF1 LRP12 LRRC8C LRRTM4 LTN1 LYSMD3 MAGEA12 MAGT1 MAN1A2 MAP3K1 MAP3K2 MAP4K5 MCFD2 MCTP2 MEX3B MIA2 MIER1 MIER3 MINDY2 MIS12 MME MORC3 MOSPD2 MPC2 MRGPRX1 MRM1 MSH3 MST1 MT-ND2 MT1E MTARC2 MTDH MTFR1 MTM1 MTMR10 MTMR2 MTMR7 MTMR9 MTREX MTUS2 MUC15 MXRA5 MYNN NABP1 NANOS1 NBEAL1 NEBL NECTIN3 NEDD4 NEK5 NEK7 NIBAN1 NKAP NMNAT2 NOP9 NR2E1 NR3C1 NRIP1 NUCB2 NUS1 OBI1 OCLN OOEP OSTC P3H2 P4HA3 PADI1 PALS1 PCDH19 PCMTD1 PDCD1LG2 PDE1C PDE8B PDGFC PDIA2 PDIA3 PDIA4 PDIA6 PEAK1 PEX7 PGAP1 PHACTR3 PHAX PHF10 PHF3 PHLDB2 PIGA PIK3C2G PIP5K1B PKD2 PKHD1 PLAC8 PLEKHA2 PLEKHD1 PLK2 PLPP5 PM20D2 PNMA2 PNMA5 PNRC1 POU3F2 PP2D1 PPIB PPIL6 PPM1E PPM1K PPM1L PPP1R12A PPP1R9A PPP2R3A PPP3CA PRKAB2 PRKCE PRPH2 PRRC2A PRRG4 PRSS16 PSG2 PSG3 PSG5 PSG9 PTAR1 PTCH2 PTPDC1 QRSL1 RAD17 RAI14 RAMP1 RASGRF2 RASL11B RB1 RBP4 RECQL REPS2 RFX3 RGL1 RGPD2 RGS20 RHOT1 RIPOR2 RLF RNASE1 RNF128 RNF13 RNF146 RNF217 RNF223 RNF43 ROBO1 RPF2 RPGRIP1L RPP30 RPS6KA2 RPS6KA3 RRAGD RRM2B RSF1 RUFY1 RWDD1 RWDD2A RYBP SANBR SARAF SASH1 SCFD1 SCN3B SEC11C SEC62 SEC63 SECISBP2L SEL1L SELENOF SELENOK SELENOS SEMA6A SEMA6D SENP7 SERAC1 SERINC1 SERINC5 SERP1 SETX SGK1 SGK3 SHTN1 SIGLEC6 SIRT1 SLC10A7 SLC17A5 SLC18B1 SLC1A3 SLC22A15 SLC22A31 SLC25A30 SLC25A46 SLC25A51 SLC26A2 SLC30A2 SLC33A1 SLC35A5 SLC35B1 SLC38A2 SLC39A6 SLC41A2 SLC52A1 SLC7A11 SLFN5 SLFNL1 SLK SMAD1 SMCHD1 SMPDL3A SNRK SNX18 SOCS5 SOCS6 SP100 SPARCL1 SPATA13 SPATS2L SPCS2 SPCS3 SPMIP8 SPOPL SPSB4 SPTLC3 SPTSSA SSR1 SSR3 STARD4 STON2 STOX2 STT3B STX3 STX7 STXBP3 STYK1 SYBU SYDE1 SYT16 SYVN1 TAFA5 TAPT1 TAS2R4 TBC1D32 TBCEL TCEAL7 TCEAL9 TENT5C TES TEX52 TF TGFB1 TGFBR2 THAP5 THAP9 THBD THBS3 THRB TIPARP TJP1 TMED10 TMED2 TMED5 TMED7 TMEM170B TMEM263 TMEM41B TMEM80 TMEM87B TMOD1 TMOD2 TMPRSS2 TMPRSS3 TMSB4X TNFRSF21 TNFSF4 TOPORS TRAF3IP3 TRAM1 TRIM2 TRIQK TRMO TRPV6 TTK TVP23B TXNDC15 UBR3 UBR7 UBXN8 UFL1 UFM1 UGCG UGDH UGGT1 UGP2 USO1 USP16 USP34 USP38 USP45 USP47 USP8 VGLL3 VMP1 VPS9D1 WARS1 WDR25 WFDC2 XK XRN1 YOD1 YPEL5 ZBED3 ZBTB3 ZBTB38 ZBTB41 ZBTB7C ZBTB8A ZBTB8B ZC3H12C ZFP30 ZFP69 ZNF165 ZNF189 ZNF224 ZNF226 ZNF24 ZNF253 ZNF254 ZNF283 ZNF35 ZNF354A ZNF366 ZNF382 ZNF383 ZNF420 ZNF449 ZNF451 ZNF467 ZNF468 ZNF469 ZNF507 ZNF518B ZNF528 ZNF555 ZNF561 ZNF573 ZNF578 ZNF585B ZNF587B ZNF594 ZNF607 ZNF618 ZNF623 ZNF624 ZNF644 ZNF662 ZNF682 ZNF699 ZNF703 ZNF708 ZNF711 ZNF721 ZNF736 ZNF737 ZNF763 ZNF776 ZNF791 ZNF800 ZNF805 ZNF808 ZNF836 ZNF888 ZNF92 ZNG1C ZSWIM5
Column: 12967_2024_5360_MOESM3_ESM.xlsx-DEGs-Unnamed_8

Genes (635): ABCB6 ABCC3 ABCC4 ABHD4 ABO ABTB2 ACADM ACAN ACBD3 ACBD7 ACOT11 ACTL10 ACVR2A ADAP1 ADD2 ADIPOR2 ALOXE3 ANKRD44 ANTXR2 AOC1 AOC2 AOC3 AP1S2 APAF1 AQP3 ARG2 ARHGAP18 ARHGAP42 ARHGAP5 ARHGAP6 ARHGEF40 ARK2C ARL14EP ARL15 ARL4D ARL5B ARMC7 ARMCX3 ARRDC3 ARSK ASCL5 ASPHD1 ASRGL1 ATAD3C ATG9B ATP10D ATP1B1 ATP2A3 ATP7A ATP9A B3GNT7 B3GNT9 BAG2 BCL6 BEST1 BEX5 BGN BHLHA15 BHLHE41 BICC1 BICDL1 BIN1 BLVRA BRCC3 BSCL2 BTG3 C10orf143 C12orf57 C17orf100 C17orf113 C17orf67 C1QL4 C1QTNF3 C1orf226 C20orf144 C21orf91 C2orf69 C3orf62 C9orf72 CA12 CALR CAMK1D CAP2 CASK CASQ1 CASS4 CASTOR2 CAVIN4 CBX8 CCDC126 CCDC146 CCDC163 CCDC186 CD7 CDH15 CDK5R1 CDKN2AIP CDON CDR2L CEP70 CGA CHKA CHRM4 CHST11 CHST3 CHST8 CISD2 CKB CKMT1A CKMT1B CKMT2 CLEC2L CLEC4C CLEC7A CLOCK CLSPN CMPK2 COL2A1 COL5A2 COQ2 COXFA4L3 CPEB2 CPEB3 CRABP2 CREB1 CREB3L3 CRELD2 CRY1 CSH1 CSH2 CSRP2 CWC25 CXADR CYB561 CYP19A1 CYP27A1 CYP2E1 CYRIA DCPH1 DDAH1 DDIT3 DEDD2 DIXDC1 DLL4 DLX2 DNAAF3 DNAJA1 DNAJA4 DNAJB1 DNAJB11 DNAJB4 DNAJB9 DNAJC1 DNAJC10 DNAJC25 DNAJC3 DNAJC6 DOK3 DUSP7 DYRK3 EAF2 EBI3 ECI2 EEIG2 EFNB2 EHHADH EIF4E3 EIF5A2 ELL2 ELMOD1 ELOVL7 EMP2 ENO2 ENPP1 EPHB3 ERFL ERO1B ERP44 ERVV-2 ESCO1 ETV5 F2R FAM107B FAM111A FAM120B FAM163A FAM229B FAM241B FAM3C FARP1 FBLIM1 FBXO30 FBXO32 FECH FGF8 FIBIN FKBP14 FKBP7 FLNC FLRT1 FNIP2 FOXA1 FOXC2 FOXD1 FOXO4 FOXQ1 FRK FRMD4B FRMD6 FRMPD1 FSCN3 FST FTH1 FYTTD1 FZD3 FZD7 GABPB1 GALK2 GALNT10 GAS7 GCLM GCNT7 GEM GFPT1 GFPT2 GH2 GNAL GNAZ GPAT3 GPHRB GPR161 GPR180 GPR35 GPR63 GPRC5B GPX3 GRAMD1B GSKIP GSR H2BC15 H3C8 HDGFL3 HES7 HMGCS2 HMOX1 HOXC6 HOXD8 HS6ST2 HSD11B2 HSD17B1 HSDL2 HSP90AA1 HSP90B1 HSPA12A HSPA5 HSPE1 HSPH1 HTRA3 HYKK HYPK IBTK ICA1 ICAM5 IDE IDH1 IFNLR1 IFRD1 IFT43 IGDCC3 IL1R1 IL34 IL36RN IL6R IMPA1 ING1 INTS13 INTS6 ISG20 ISL1 ISL2 JMJD6 KAT2B KBTBD7 KCNE3 KCNJ6 KCTD16 KDELR3 KIAA0513 KIF5A KLF10 KLF9 KLHDC10 KLHDC7B KLHL15 KLHL24 KLHL25 KLHL31 KLHL8 KRT17 L3MBTL3 LACTB LAMB3 LAMP3 LARP4 LCA5 LDLRAD4 LEAP2 LEP LGALS9 LIFR LNX1 LPIN1 LRIF1 LRP12 LRP8 LYPD3 LYSMD3 MAFG MAGEA11 MANF MAP1LC3B2 MAP4K1 MAP7D2 MAPRE3 MARK1 MARVELD3 MCEE MDGA1 METAP1D METTL15 METTL4 MFAP4 MIA2 MIEF2 MIER1 MITF MLLT11 MLXIPL MME MPP3 MRPL18 MSANTD7 MSH4 MSRB3 MST1 MT-CO3 MTFR1 MYL7 MYO1B MYRF NAA16 NANS NBPF4 NBPF6 NCR3LG1 NDUFAF1 NDUFS1 NECTIN3 NES NHERF2 NHLH1 NIPAL1 NKAIN4 NKD1 NLGN3 NLRP9 NOVA1 NPC1L1 NQO1 NR4A3 NRARP NT5C2 NUCB2 NUFIP2 NYNRIN OAF OLFML1 OSGIN1 OTUD1 OVGP1 PAPOLG PARD6B PCDH1 PCDH12 PCK2 PDE7B PDE9A PDGFRL PDIA3 PDIA4 PDIA6 PEA15 PELO PGAP1 PGM2L1 PHF21B PHLPP2 PHTF1 PHYHIP PI3 PILRB PINX1 PIR PITX1 PKDREJ PLAU PLB1 PLCXD2 PLEKHO1 PLGLB1 PLPP1 PLPP3 PLS1 PNPLA8 POU3F2 POU5F2 PPIB PPID PPIL6 PPM1J PPM1K PPP1R10 PPP1R14D PPP1R3B PREPL PRPF31 PRPS1 PSG3 PSG4 PSG5 PTGR1 PTK6 PTPDC1 PXYLP1 QRFP RADIL RAP1GDS1 RB1 RBFOX3 RECK RELT REM2 RFFL RFPL4A RGL1 RGS2 RHBDL1 RHBDL2 RHOV RIOK2 RNASE1 RNF13 RNF168 RNF170 RNF24 RNF43 RNFT1 ROPN1B RPS6KA2 RRAGD RTN4RL1 RYR1 S100A9 SALL1 SAMD14 SAR1B SCUBE1 SDF2L1 SEC11C SEC24D SEL1L SELENOK SELENOS SEMA6A SEMA6B SEMA6C SERP1 SERPINC1 SERTAD1 SETX SGK3 SGMS1 SGTB SHB SIX4 SLC12A2 SLC16A11 SLC1A1 SLC1A3 SLC22A17 SLC22A31 SLC25A30 SLC26A2 SLC33A1 SLC36A3 SLC36A4 SLC39A14 SLC40A1 SLC51A SLC6A16 SLC7A2 SLC9C2 SLIT2 SMARCD3 SMC5 SMIM15 SMTNL2 SNAI1 SNAPC1 SP4 SPATA13 SPATA17 SPATS2 SPCS2 SPCS3 SPHK1 SPIRE1 SPMIP1 SPMIP8 SPOPL SPRED3 SPRR2D SPRY4 SPTY2D1 SQSTM1 SRCIN1 SRRM4 SRXN1 SSBP1 SSR1 ST6GALNAC4 STARD5 STK17B STON2 STOX2 STX1A STX3 SUSD4 SV2A TAF1A TAGLN TAMALIN TARS3 TASP1 TBC1D12 TBX2 TCEAL7 TCF15 TCF7L1 TENT4B TENT5A TES TEX14 TEX19 TFE3 TFF1 TGFB1I1 THAP1 THAP5 THEMIS2 TICAM1 TMCC2 TMED5 TMEM125 TMEM131L TMEM150B TMEM170B TMEM198 TMEM263 TMEM39A TMEM45B TMEM59L TNNC1 TOB1 TOR4A TP53INP2 TPBG TPM2 TRAM1 TRIB1 TRIM36 TRNP1 TRPM6 TRPV6 TSC22D3 TSPAN12 TSPAN33 TSPYL2 TTC33 TTYH1 TUBA1A TUBA4A TUBB2A TUBB3 TVP23B TXNIP TYW3 UBE2W UGCG UGDH UPRT USP43 VASH2 VPS26A VWA5B2 WARS1 WDR89 WHAMM XPNPEP3 YPEL2 ZBTB21 ZFP82 ZFTA ZIK1 ZNF10 ZNF14 ZNF227 ZNF343 ZNF391 ZNF454 ZNF467 ZNF555 ZNF585A ZNF605 ZNF607 ZNF654 ZNF670 ZNF697 ZNF703 ZNF844 ZSCAN20 ZSCAN31 ZSWIM5 ZSWIM6 ZWILCH
Column: 12967_2024_5360_MOESM3_ESM.xlsx-DEGs-Unnamed_15

Genes (292): ABCC1 ABCC6 ACACA ACTR1B ADAM8 ADAMTSL4 ADSL AKAP17A AKR7A2 ALDH3B1 ALPG ALPP ANKRD1 ANKRD16 ANKRD2 ANTKMT AP2A2 ARHGAP1 ARHGAP30 ARHGDIA ARHGEF3 ARNT ARRB1 ATG16L2 BORCS8 BORCS8-MEF2B BPIFB1 C16orf86 C1orf53 C2orf68 CACNA1S CACNG6 CALCOCO1 CAPN15 CASP14 CASP9 CASTOR1 CCDC125 CCDC17 CCDC25 CCDC61 CCDC71 CCN2 CELF2 CHST12 CHST14 CIMAP1D CLCA2 CLDN4 CLIC1 CLMB COL17A1 COL7A1 COL9A2 COMTD1 CPAMD8 CPZ CTF1 CXCR6 CYGB CYP1A1 CYP8B1 DDX54 DDX60L DNAJC30 DNMT1 DQX1 DTX3 ECE1 EEA1 EEF1D EFCAB14 EGR1 EIF3G ELMO3 EPO EPS8L1 EPS8L2 ERAS EVL EVPL EXOC3L1 FAM174B FBXW9 FDXR FLOT1 FOS FRMPD2 GDPD2 GEMIN8 GGNBP2 GLYCTK GOLT1A GPC4 GPM6B GPR143 GPR32 GPRASP1 GPRC5A GREM2 GRK2 GSDME GSTM3 GSTZ1 H2BC21 H6PD HECTD3 HES2 HKDC1 HOXC4 ID1 IFI27L1 IFI35 IGSF9B IP6K3 IQANK1 IQCN ISM2 ISYNA1 ITGA3 ITGB4 ITIH5 JUP KIFC1 KLRG2 L1CAM LCNL1 LHX3 LONRF1 LOXL4 LRP2 LSM14A LSS LTBP2 LYG2 MAMSTR MAN1C1 MATN2 MDK METTL27 MIEN1 MMP24 MPI MPP2 MRPL23 MSRB2 MVB12B MYBPC2 MYL11 MYLK3 MYO7A NAA80 NAGLU NANOS1 NFE2L3 NOB1 NOMO1 NOSTRIN NRSN2 NTHL1 NUDT18 NUDT3 NUDT8 OBSL1 OCIAD2 OGDHL OPLAH OPN3 PAQR4 PCED1B PCIF1 PDCD6 PDE10A PDF PDGFC PELI3 PEX11G PEX39 PEX6 PFKL PIDD1 PIEZO1 PIGU PLCB2 PLEC PLIN5 PLXNB2 PLXND1 PNKD PNMA2 POLH POLL POLR1G POMGNT1 POTEM PPOX PPP1R35 PRCD PRPF40B PRSS22 PSMB10 PTGDS PTGIS PTPRU PYROXD2 RAB25 RAB36 RABGGTA RABL2B RASAL1 RBFA RBM43 RETREG1 RFTN2 RHBDF2 RNF144B RNF207 ROR1 RSPO4 RUFY1 RWDD2B SACK1H SAXO2 SERPINB1 SERPINB9 SFRP1 SHROOM2 SIGLEC6 SLC12A3 SLC25A34 SLC25A45 SLC33A2 SLC67A1 SLC9A3 SMIM29 SMN1 SMPD1 SNRPA SPATA18 SPRYD3 SPTLC2 SRI SSBP4 SSH3 ST6GALNAC2 STK40 STOML1 STRA6 SUV39H1 SYNE4 SYNRG TAPBPL TBC1D2 TBC1D9B TEDC2 TEKTIP1 TERT TGFBR3L THRB TINAGL1 TLE6 TMCO6 TMEM101 TMEM175 TMEM187 TMEM8B TNFRSF10C TNFRSF13C TNFSF10 TTC31 UBOX5 UBR7 UCKL1 UCP2 URM1 UTP4 VIPR1 VWCE WDR27 WDR86 WDSUB1 WNT9A ZFC3H1 ZFYVE1 ZGRF1 ZMAT1 ZNF100 ZNF219 ZNF385A ZNF43 ZNF853 ZNG1C
Column: 12967_2024_5360_MOESM3_ESM.xlsx-DEGs-Unnamed_22

Genes (276): ACOT11 ACOX3 ADAMTS17 ADCY7 ADGRG3 AKR1B10 AKR1B15 AKR1E2 ALKBH6 ALPK2 ALPL APLP1 APOC1 APOD AQP3 ARHGEF39 ARSL ART5 ATIC ATP5MC1 ATP5MF ATP9A AURKA AURKB B4GALNT3 BARX2 BCAS4 BEST4 BIN1 BOLA2-SMG1P6 C16orf54 C17orf113 C17orf58 C1RL C2CD4C CA14 CAMK1D CAPN9 CCDC136 CCDC33 CCNF CCR7 CD320 CD74 CD82 CDC25C CDCA3 CDH23 CDH24 CDKN2A CDKN2C CEACAM19 CELA1 CELF5 CELSR1 CENPM CGREF1 CHST2 CKB CMTM7 COCH COL18A1 COMMD4 CPXM1 CRABP2 CREB3L3 CRLF1 CRYBA1 CRYBA4 CSPG4 CST6 CTSH CTSV DBI DCAKD DCTPP1 DHFR DMC1 DNM3 DNMT3L DOK7 DPPA4 DPYSL5 DYNC2I2 EDA EEFSEC EFR3B EHBP1L1 EIF3CL EIF4A1 ELOVL3 EMX1 ENO3 ENTPD2 EPHX2 ERFE F2R FAH FGFR4 FLII FNBP4 FOXO4 FST FXYD4 GALNT11 GAREM2 GATD3 GFAP GFPT2 GINS2 GIP GLP2R GMIP GNB3 GPLD1 GPR45 GPRIN1 GPS2 GPX3 GRHL3 GSTO2 GTF2H2C GUCA2A H2AJ H2BC13 H3C7 HCLS1 HCN2 HES6 HHAT HMGCS2 HOXB9 HPDL HSD17B6 ID2 IGFBP4 IKBKG ILDR2 IQGAP3 JPT1 KALRN KATNAL2 KCNA7 KCNJ4 KIF20A KIFC3 KRT14 KRT9 LAMTOR2 LARGE2 LDB3 LHX5 LPAR3 LRFN1 LRP8 LRRC75A LRRC8A LSM2 MAGEA8 MCM2 MEIOSIN MFAP2 MGST2 MROH5 MSLN MT2A MYOZ1 NEURL1B NEURL4 NHERF1 NID1 NKD1 NLRP6 NOTUM NPIPB15 NPIPB8 NRARP NTNG2 NTSR1 NXPH3 PCDHA3 PCDHB13 PCDHB16 PCDHB6 PCYOX1L PDE2A PIMREG PLAC1 PLCXD1 PLEK2 PLIN2 PLK1 PLXNB3 POLR2L PREX1 PSAPL1 PSMG3 PTTG1 PWP2 QTGAL RASD2 RASGRP2 RASL10B REEP6 REG4 RELT RFC2 RGS11 RHBDL1 RHCE ROBO3 RRM2 RYR1 S100A14 SACK1F SARDH SEC14L6 SEMA4A SEMA6B SERHL2 SERPINE2 SERPINF1 SFN SFTPD SH2D5 SHPK SIRAL2 SLC11A1 SLC25A35 SLC38A5 SLC39A1 SLC43A1 SLC4A11 SLC4A8 SLC7A10 SLC7A3 SMIM9 SNRPG SNX32 SORD SPIN4 SPON2 SPSB1 SRD5A3 SRSF2 ST3GAL5 STAB2 STMN3 SULT2A1 SYT12 TAFA3 TAMALIN TEAD4 TEKT5 TFPT TLE3 TMEM178B TMEM238 TPBG TRIM46 TRIML1 TRPV4 TSEN34 TSKS TSPAN4 TUB TUBA1A TUBA1B TUBG2 UHRF1 UNC13A UQCC5 USHBP1 XYLT1 ZIC2 ZNF707
Column: 12967_2024_5360_MOESM3_ESM.xlsx-Venn_1-Unnamed_1

Genes (19): ATG16L2 CACNA1S EXOC3L1 FDXR ID1 LTBP2 MAMSTR MAN1C1 MDK MYL11 MYLK3 OCIAD2 PAQR4 SACK1H SLC12A3 SLC9A3 STK40 TERT TMCO6
Column: 12967_2024_5360_MOESM3_ESM.xlsx-Venn_1-Unnamed_2

Genes (273): ABCC1 ABCC6 ACACA ACTR1B ADAM8 ADAMTSL4 ADSL AKAP17A AKR7A2 ALDH3B1 ALPG ALPP ANKRD1 ANKRD16 ANKRD2 ANTKMT AP2A2 ARHGAP1 ARHGAP30 ARHGDIA ARHGEF3 ARNT ARRB1 BORCS8 BORCS8-MEF2B BPIFB1 C16orf86 C1orf53 C2orf68 CACNG6 CALCOCO1 CAPN15 CASP14 CASP9 CASTOR1 CCDC125 CCDC17 CCDC25 CCDC61 CCDC71 CCN2 CELF2 CHST12 CHST14 CIMAP1D CLCA2 CLDN4 CLIC1 CLMB COL17A1 COL7A1 COL9A2 COMTD1 CPAMD8 CPZ CTF1 CXCR6 CYGB CYP1A1 CYP8B1 DDX54 DDX60L DNAJC30 DNMT1 DQX1 DTX3 ECE1 EEA1 EEF1D EFCAB14 EGR1 EIF3G ELMO3 EPO EPS8L1 EPS8L2 ERAS EVL EVPL FAM174B FBXW9 FLOT1 FOS FRMPD2 GDPD2 GEMIN8 GGNBP2 GLYCTK GOLT1A GPC4 GPM6B GPR143 GPR32 GPRASP1 GPRC5A GREM2 GRK2 GSDME GSTM3 GSTZ1 H2BC21 H6PD HECTD3 HES2 HKDC1 HOXC4 IFI27L1 IFI35 IGSF9B IP6K3 IQANK1 IQCN ISM2 ISYNA1 ITGA3 ITGB4 ITIH5 JUP KIFC1 KLRG2 L1CAM LCNL1 LHX3 LONRF1 LOXL4 LRP2 LSM14A LSS LYG2 MATN2 METTL27 MIEN1 MMP24 MPI MPP2 MRPL23 MSRB2 MVB12B MYBPC2 MYO7A NAA80 NAGLU NANOS1 NFE2L3 NOB1 NOMO1 NOSTRIN NRSN2 NTHL1 NUDT18 NUDT3 NUDT8 OBSL1 OGDHL OPLAH OPN3 PCED1B PCIF1 PDCD6 PDE10A PDF PDGFC PELI3 PEX11G PEX39 PEX6 PFKL PIDD1 PIEZO1 PIGU PLCB2 PLEC PLIN5 PLXNB2 PLXND1 PNKD PNMA2 POLH POLL POLR1G POMGNT1 POTEM PPOX PPP1R35 PRCD PRPF40B PRSS22 PSMB10 PTGDS PTGIS PTPRU PYROXD2 RAB25 RAB36 RABGGTA RABL2B RASAL1 RBFA RBM43 RETREG1 RFTN2 RHBDF2 RNF144B RNF207 ROR1 RSPO4 RUFY1 RWDD2B SAXO2 SERPINB1 SERPINB9 SFRP1 SHROOM2 SIGLEC6 SLC25A34 SLC25A45 SLC33A2 SLC67A1 SMIM29 SMN1 SMPD1 SNRPA SPATA18 SPRYD3 SPTLC2 SRI SSBP4 SSH3 ST6GALNAC2 STOML1 STRA6 SUV39H1 SYNE4 SYNRG TAPBPL TBC1D2 TBC1D9B TEDC2 TEKTIP1 TGFBR3L THRB TINAGL1 TLE6 TMEM101 TMEM175 TMEM187 TMEM8B TNFRSF10C TNFRSF13C TNFSF10 TTC31 UBOX5 UBR7 UCKL1 UCP2 URM1 UTP4 VIPR1 VWCE WDR27 WDR86 WDSUB1 WNT9A ZFC3H1 ZFYVE1 ZGRF1 ZMAT1 ZNF100 ZNF219 ZNF385A ZNF43 ZNF853 ZNG1C
Column: 12967_2024_5360_MOESM3_ESM.xlsx-Venn_1-Unnamed_3

Genes (548): ACAP2 ACSL3 ACSL4 ADAM23 ADAMTS1 ADGRL2 AFF3 AGXT AK1 AKAP9 ALKBH8 AMBP ANGPT4 ANKRD45 ANO1 ANXA4 APOA1 APOB APPBP2 APPL1 ARB2A ARFGAP3 ARHGAP28 ARID5B ARL1 ARL4C ASCC3 ATAD1 ATF5 ATF7IP2 ATG5 ATM ATOSA ATOSB ATP2A2 BACH1 BAMBI BCL2 BCL2L15 BCLAF1 BORCS7 BRWD1 BTBD7 BTG1 BTN3A1 C18orf54 C19orf18 C1GALT1 C1orf115 C1orf21 C5AR1 CAMSAP2 CANX CAPN2 CATSPER1 CAV2 CBY2 CCDC25 CCDC91 CCKBR CCL22 CCNC CD47 CDC42EP3 CDK19 CDR2 CEACAM1 CEP120 CEP164 CEP170 CEP20 CFAP44 CFLAR CHD9 CIRSR CLCN5 CLDND1 CLK4 COL6A3 COPB1 CPAMD8 CPAP CPD CPEB4 CPPED1 CREBRF CRELD1 CRYBG1 CSF2RB CYB5R4 DAAM2 DCP1B DDX3Y DDX60 DENND5B DENND6B DERL2 DGKA DIAPH3 DIRAS1 DIRAS3 DIS3 DNAH5 DNALI1 DOK2 DPYSL2 DUSP5 DUSP6 DYNLT4 EDEM1 EGR1 EGR2 EIF2A EIF2AK2 EIF2AK3 ENOX2 ENPP5 ENTPD7 ENTREP1 EPSTI1 ERAP1 ERLEC1 ERMARD ERVFRD-1 ETFBKMT EXOSC6 FAM110B FAM174B FAM50B FAR2 FAXC FBXL4 FBXO43 FBXO48 FBXW11 FEM1A FEM1C FER FERRY3 FGB FGD3 FGD4 FGF1 FICD FN1 FNBP1L FNDC3A FNIP1 FOS FOXC1 FOXE3 FSD1L FYB1 GALNT3 GAREM1 GASK1A GBP3 GJA5 GKAP1 GLRX GMPPB GOLGA5 GOLPH3L GOLT1B GOPC GORAB GPC3 GPC4 GPR137C GPR143 GPR37 GPRC5A GPRC5C GREM2 GRPEL2 GSTM3 HACE1 HAPLN3 HCAR2 HCAR3 HCRTR1 HEATR5A HECA HECTD1 HES1 HIPK3 HIPK4 HKDC1 HLTF HOXB13 HSPA13 HSPB1 HTRA4 HYAL4 HYCC1 IFIT5 IGFBP2 IGIP IGSF8 IKBIP IL20RB IL6 INO80D INTS3 IPMK IRF2BP2 ITGA1 ITGA6 ITGA9 ITIH5 JMY KBTBD3 KBTBD8 KCNK12 KCNK6 KIF3A KLF2 KLF4 KLF6 KLHL2 KLHL28 KRR1 KRT80 KRTAP4-1 L1CAM LACC1 LATS1 LCN12 LCN9 LCOR LDHC LIN28B LIPA LIPG LMAN1 LMBRD1 LMCD1 LNPEP LRRC8C LRRTM4 LTN1 MAGEA12 MAGT1 MAN1A2 MAP3K1 MAP3K2 MAP4K5 MCFD2 MCTP2 MEX3B MIER3 MINDY2 MIS12 MORC3 MOSPD2 MPC2 MRGPRX1 MRM1 MSH3 MT-ND2 MT1E MTARC2 MTDH MTM1 MTMR10 MTMR2 MTMR7 MTMR9 MTREX MTUS2 MUC15 MXRA5 MYNN NABP1 NANOS1 NBEAL1 NEBL NEDD4 NEK5 NEK7 NIBAN1 NKAP NMNAT2 NOP9 NR2E1 NR3C1 NRIP1 NUS1 OBI1 OCLN OOEP OSTC P3H2 P4HA3 PADI1 PALS1 PCDH19 PCMTD1 PDCD1LG2 PDE1C PDE8B PDGFC PDIA2 PEAK1 PEX7 PHACTR3 PHAX PHF10 PHF3 PHLDB2 PIGA PIK3C2G PIP5K1B PKD2 PKHD1 PLAC8 PLEKHA2 PLEKHD1 PLK2 PLPP5 PM20D2 PNMA2 PNMA5 PNRC1 PP2D1 PPM1E PPM1L PPP1R12A PPP1R9A PPP2R3A PPP3CA PRKAB2 PRKCE PRPH2 PRRC2A PRRG4 PRSS16 PSG2 PSG9 PTAR1 PTCH2 QRSL1 RAD17 RAI14 RAMP1 RASGRF2 RASL11B RBP4 RECQL REPS2 RFX3 RGPD2 RGS20 RHOT1 RIPOR2 RLF RNF128 RNF146 RNF217 RNF223 ROBO1 RPF2 RPGRIP1L RPP30 RPS6KA3 RRM2B RSF1 RUFY1 RWDD1 RWDD2A RYBP SANBR SARAF SASH1 SCFD1 SCN3B SEC62 SEC63 SECISBP2L SELENOF SEMA6D SENP7 SERAC1 SERINC1 SERINC5 SGK1 SHTN1 SIGLEC6 SIRT1 SLC10A7 SLC17A5 SLC18B1 SLC22A15 SLC25A46 SLC25A51 SLC30A2 SLC35A5 SLC35B1 SLC38A2 SLC39A6 SLC41A2 SLC52A1 SLC7A11 SLFN5 SLFNL1 SLK SMAD1 SMCHD1 SMPDL3A SNRK SNX18 SOCS5 SOCS6 SP100 SPARCL1 SPATS2L SPSB4 SPTLC3 SPTSSA SSR3 STARD4 STT3B STX7 STXBP3 STYK1 SYBU SYDE1 SYT16 SYVN1 TAFA5 TAPT1 TAS2R4 TBC1D32 TBCEL TCEAL9 TENT5C TEX52 TF TGFB1 TGFBR2 THAP9 THBD THBS3 THRB TIPARP TJP1 TMED10 TMED2 TMED7 TMEM41B TMEM80 TMEM87B TMOD1 TMOD2 TMPRSS2 TMPRSS3 TMSB4X TNFRSF21 TNFSF4 TOPORS TRAF3IP3 TRIM2 TRIQK TRMO TTK TXNDC15 UBR3 UBR7 UBXN8 UFL1 UFM1 UGGT1 UGP2 USO1 USP16 USP34 USP38 USP45 USP47 USP8 VGLL3 VMP1 VPS9D1 WDR25 WFDC2 XK XRN1 YOD1 YPEL5 ZBED3 ZBTB3 ZBTB38 ZBTB41 ZBTB7C ZBTB8A ZBTB8B ZC3H12C ZFP30 ZFP69 ZNF165 ZNF189 ZNF224 ZNF226 ZNF24 ZNF253 ZNF254 ZNF283 ZNF35 ZNF354A ZNF366 ZNF382 ZNF383 ZNF420 ZNF449 ZNF451 ZNF468 ZNF469 ZNF507 ZNF518B ZNF528 ZNF561 ZNF573 ZNF578 ZNF585B ZNF587B ZNF594 ZNF618 ZNF623 ZNF624 ZNF644 ZNF662 ZNF682 ZNF699 ZNF708 ZNF711 ZNF721 ZNF736 ZNF737 ZNF763 ZNF776 ZNF791 ZNF800 ZNF805 ZNF808 ZNF836 ZNF888 ZNF92 ZNG1C
Column: 12967_2024_5360_MOESM3_ESM.xlsx-Venn_2-Unnamed_1

Genes (125): ACADM ACBD3 ANKRD44 ANTXR2 ARHGAP5 ARL14EP ARL5B ARSK ATP10D BEST1 BGN C21orf91 CALR CAP2 CCDC186 CEP70 CGA CISD2 CLEC7A CPEB2 CSH1 CSH2 CWC25 CYP19A1 DCPH1 DDAH1 DNAJB11 DNAJB9 DNAJC1 DNAJC10 DNAJC3 EBI3 EFNB2 ELOVL7 ERO1B ERP44 ETV5 FAM111A FAM3C FBXO30 FBXO32 FKBP14 FRMD4B GFPT1 GH2 GRAMD1B HSP90B1 IBTK ICA1 IFRD1 IL1R1 INTS13 KLHDC7B KLHL24 KLHL31 KRT17 LAMP3 LIFR LRIF1 LRP12 LYSMD3 MIA2 MIER1 MME MST1 MTFR1 NECTIN3 NUCB2 PDIA3 PDIA4 PDIA6 PGAP1 POU3F2 PPIB PPIL6 PPM1K PSG3 PSG5 PTPDC1 RB1 RGL1 RNASE1 RNF13 RNF43 RPS6KA2 RRAGD SEC11C SEL1L SELENOK SELENOS SEMA6A SERP1 SETX SGK3 SLC1A3 SLC22A31 SLC25A30 SLC26A2 SLC33A1 SPATA13 SPCS2 SPCS3 SPMIP8 SPOPL SSR1 STON2 STOX2 STX3 TCEAL7 TES THAP5 TMED5 TMEM170B TMEM263 TRAM1 TRPV6 TVP23B UGCG UGDH WARS1 ZNF467 ZNF555 ZNF607 ZNF703 ZSWIM5
Column: 12967_2024_5360_MOESM3_ESM.xlsx-Venn_2-Unnamed_2

Genes (510): ABCB6 ABCC3 ABCC4 ABHD4 ABO ABTB2 ACAN ACBD7 ACOT11 ACTL10 ACVR2A ADAP1 ADD2 ADIPOR2 ALOXE3 AOC1 AOC2 AOC3 AP1S2 APAF1 AQP3 ARG2 ARHGAP18 ARHGAP42 ARHGAP6 ARHGEF40 ARK2C ARL15 ARL4D ARMC7 ARMCX3 ARRDC3 ASCL5 ASPHD1 ASRGL1 ATAD3C ATG9B ATP1B1 ATP2A3 ATP7A ATP9A B3GNT7 B3GNT9 BAG2 BCL6 BEX5 BHLHA15 BHLHE41 BICC1 BICDL1 BIN1 BLVRA BRCC3 BSCL2 BTG3 C10orf143 C12orf57 C17orf100 C17orf113 C17orf67 C1QL4 C1QTNF3 C1orf226 C20orf144 C2orf69 C3orf62 C9orf72 CA12 CAMK1D CASK CASQ1 CASS4 CASTOR2 CAVIN4 CBX8 CCDC126 CCDC146 CCDC163 CD7 CDH15 CDK5R1 CDKN2AIP CDON CDR2L CHKA CHRM4 CHST11 CHST3 CHST8 CKB CKMT1A CKMT1B CKMT2 CLEC2L CLEC4C CLOCK CLSPN CMPK2 COL2A1 COL5A2 COQ2 COXFA4L3 CPEB3 CRABP2 CREB1 CREB3L3 CRELD2 CRY1 CSRP2 CXADR CYB561 CYP27A1 CYP2E1 CYRIA DDIT3 DEDD2 DIXDC1 DLL4 DLX2 DNAAF3 DNAJA1 DNAJA4 DNAJB1 DNAJB4 DNAJC25 DNAJC6 DOK3 DUSP7 DYRK3 EAF2 ECI2 EEIG2 EHHADH EIF4E3 EIF5A2 ELL2 ELMOD1 EMP2 ENO2 ENPP1 EPHB3 ERFL ERVV-2 ESCO1 F2R FAM107B FAM120B FAM163A FAM229B FAM241B FARP1 FBLIM1 FECH FGF8 FIBIN FKBP7 FLNC FLRT1 FNIP2 FOXA1 FOXC2 FOXD1 FOXO4 FOXQ1 FRK FRMD6 FRMPD1 FSCN3 FST FTH1 FYTTD1 FZD3 FZD7 GABPB1 GALK2 GALNT10 GAS7 GCLM GCNT7 GEM GFPT2 GNAL GNAZ GPAT3 GPHRB GPR161 GPR180 GPR35 GPR63 GPRC5B GPX3 GSKIP GSR H2BC15 H3C8 HDGFL3 HES7 HMGCS2 HMOX1 HOXC6 HOXD8 HS6ST2 HSD11B2 HSD17B1 HSDL2 HSP90AA1 HSPA12A HSPA5 HSPE1 HSPH1 HTRA3 HYKK HYPK ICAM5 IDE IDH1 IFNLR1 IFT43 IGDCC3 IL34 IL36RN IL6R IMPA1 ING1 INTS6 ISG20 ISL1 ISL2 JMJD6 KAT2B KBTBD7 KCNE3 KCNJ6 KCTD16 KDELR3 KIAA0513 KIF5A KLF10 KLF9 KLHDC10 KLHL15 KLHL25 KLHL8 L3MBTL3 LACTB LAMB3 LARP4 LCA5 LDLRAD4 LEAP2 LEP LGALS9 LNX1 LPIN1 LRP8 LYPD3 MAFG MAGEA11 MANF MAP1LC3B2 MAP4K1 MAP7D2 MAPRE3 MARK1 MARVELD3 MCEE MDGA1 METAP1D METTL15 METTL4 MFAP4 MIEF2 MITF MLLT11 MLXIPL MPP3 MRPL18 MSANTD7 MSH4 MSRB3 MT-CO3 MYL7 MYO1B MYRF NAA16 NANS NBPF4 NBPF6 NCR3LG1 NDUFAF1 NDUFS1 NES NHERF2 NHLH1 NIPAL1 NKAIN4 NKD1 NLGN3 NLRP9 NOVA1 NPC1L1 NQO1 NR4A3 NRARP NT5C2 NUFIP2 NYNRIN OAF OLFML1 OSGIN1 OTUD1 OVGP1 PAPOLG PARD6B PCDH1 PCDH12 PCK2 PDE7B PDE9A PDGFRL PEA15 PELO PGM2L1 PHF21B PHLPP2 PHTF1 PHYHIP PI3 PILRB PINX1 PIR PITX1 PKDREJ PLAU PLB1 PLCXD2 PLEKHO1 PLGLB1 PLPP1 PLPP3 PLS1 PNPLA8 POU5F2 PPID PPM1J PPP1R10 PPP1R14D PPP1R3B PREPL PRPF31 PRPS1 PSG4 PTGR1 PTK6 PXYLP1 QRFP RADIL RAP1GDS1 RBFOX3 RECK RELT REM2 RFFL RFPL4A RGS2 RHBDL1 RHBDL2 RHOV RIOK2 RNF168 RNF170 RNF24 RNFT1 ROPN1B RTN4RL1 RYR1 S100A9 SALL1 SAMD14 SAR1B SCUBE1 SDF2L1 SEC24D SEMA6B SEMA6C SERPINC1 SERTAD1 SGMS1 SGTB SHB SIX4 SLC12A2 SLC16A11 SLC1A1 SLC22A17 SLC36A3 SLC36A4 SLC39A14 SLC40A1 SLC51A SLC6A16 SLC7A2 SLC9C2 SLIT2 SMARCD3 SMC5 SMIM15 SMTNL2 SNAI1 SNAPC1 SP4 SPATA17 SPATS2 SPHK1 SPIRE1 SPMIP1 SPRED3 SPRR2D SPRY4 SPTY2D1 SQSTM1 SRCIN1 SRRM4 SRXN1 SSBP1 ST6GALNAC4 STARD5 STK17B STX1A SUSD4 SV2A TAF1A TAGLN TAMALIN TARS3 TASP1 TBC1D12 TBX2 TCF15 TCF7L1 TENT4B TENT5A TEX14 TEX19 TFE3 TFF1 TGFB1I1 THAP1 THEMIS2 TICAM1 TMCC2 TMEM125 TMEM131L TMEM150B TMEM198 TMEM39A TMEM45B TMEM59L TNNC1 TOB1 TOR4A TP53INP2 TPBG TPM2 TRIB1 TRIM36 TRNP1 TRPM6 TSC22D3 TSPAN12 TSPAN33 TSPYL2 TTC33 TTYH1 TUBA1A TUBA4A TUBB2A TUBB3 TXNIP TYW3 UBE2W UPRT USP43 VASH2 VPS26A VWA5B2 WDR89 WHAMM XPNPEP3 YPEL2 ZBTB21 ZFP82 ZFTA ZIK1 ZNF10 ZNF14 ZNF227 ZNF343 ZNF391 ZNF454 ZNF585A ZNF605 ZNF654 ZNF670 ZNF697 ZNF844 ZSCAN20 ZSCAN31 ZSWIM6 ZWILCH
Column: 12967_2024_5360_MOESM3_ESM.xlsx-Venn_2-Unnamed_3

Paper: PMC11414097
